Paper: PMC6558466
Gene lists read by software from the paper's tables and supplementary files (Rummagene). Names were converted to human gene symbols, whatever the organism studied; row order is not kept.

Column: CAM4-8-3196-s001.docx-0-Gene
Caption: All Caucasian subjects in the TCGA cohort fell in the cluster of Caucasians (Figure **S1**)  Click here for additional data file
Genes (134): STXBP4, TERT, SLC14A1, KLK3, ARMC2, MAML2, LMF1, TNS3, LRIG1, FGFR2, ZNRF3, TET2, ADNP, RFX6, ITGA6, BLTP3A, VPS53, STN1, EBF1, CHST9, ATM, EGFR, C2orf80, SH2B3, ANKLE1, SPATA33, SUGCT, COL23A1, LGR6, CLPTM1L, RAVER2, FARP2, ZGPAT, SLC22A3, TP63, PCNX2, ITPR1, FLACC1, PDE4D, ATAT1, EPAS1, RAD51B, LAMA5, A1CF, POLD3, LRRC34, PAX9, WDR43, RGS17, SIDT1, CHMP4C, NEDD9, TACC3, MDM4, CCDC170, AFM, ALDH9A1, ETFA, RNF146, NR5A2, RNF43, RHPN2, RHOBTB2, MOB2, TRIM8, JAZF1, FERMT2, PHLDB1, CDH1, SETBP1, TOX3, POLR3B, DCLRE1B, ZMIZ1, CHRNA3, ELL, RASSF3, HAUS6, CDCA7, NSF, BABAM1, TTC28, CHD3, TYR, MYO6, FTO, EEFSEC, CCDC88C, SKAP1, FGF10, ARHGEF5, LMTK2, ZEB2, RMDN2, SLC4A7, SMAD7, BMP5, ZBTB38, MX2, LSP1, PDLIM5, PPFIBP2, NOL10, FAF1, ADAM29, DOCK2, CTBP2, FOXP4, PLA2G6, EHBP1, LAMC1, PKNOX2, HNF1B, POU2AF3, HEATR3, PEX14, TOR1A, PSCA, MRTFA, MC1R, POGLUT3, RNLS, MYO9B, AKAP6, MLLT10, CDYL2, CCHCR1, RIN3, NOS1, TCF7L2, FADS2, TIPARP, BPIFA3, EBF2
